Paper: PMC5107985
Gene lists read by software from the paper's tables and supplementary files (Rummagene). Names were converted to human gene symbols, whatever the organism studied; row order is not kept.

Column: srep37017.nxml--GENE
Caption: and probe sets from TaqManGene Expression Assays (Applied Biosystems) were used for gene study (**Table 1**)  List of primers used for quantitative PCR analysis of human cellsACTBCCNG1COL6A3H2AFXH2AFZHAT1HDAC1HIST1H1DHIST1H2ABHIST1H2ACHIST1H2AHHIST1H2AJHIST1H2AMHIST1H2BBHIST1H2BGHIST1H2BHHIST1H3BHIST1H3DHIST1H4CHIST1H4EHIST1H4LHIST2H2ABHIST2H2ACNANOGOCT4REX1SOX2TET1TET2TET3
Genes (28): H3C2, NANOG, H2AC21, H4C13, ACTB, H1-3, SOX2, H2AC17, H2AC4, H4C3, H2AC12, H2BC9, TET1, HAT1, HDAC1, TET2, H2AC14, CCNG1, H4C5, H2AC6, H2BC3, TET3, H3C4, H2AX, H2AZ1, POU5F1, H2AC20, COL6A3
